Paper: PMC5634881 (part 4 of 7)
Gene lists read by software from the paper's tables and supplementary files (Rummagene). Names were converted to human gene symbols, whatever the organism studied; row order is not kept.

Column: 13059_2017_1321_MOESM3_ESM.xlsx-A3S-Unnamed_1
Caption: (Additional file 1: Table S1a, b). Data from these two datasets were compared and 10,**3**  Alternative splicing events in Nt-ERβ cells. (XLSX 706 kb)
Genes (355): ADAM15, ADAM22, ADD1, AGTRAP, AHDC1, AIRIM, ALG12, ANK1, ANK3, ANKS3, ANKS6, AP2A2, AP5Z1, APRT, APTX, ARL13B, ARPC1B, ASTN2, ATG16L2, ATXN2L, BAIAP3, BCL2L12, BEX3, BLM, BLTP1, BMP1, BPHL, BRCA1, BRD9, BRSK2, C1D, C1orf159, C8orf58, CACNA1B, CACNA2D2, CAMK2B, CAMK2G, CAP1, CAPRIN2, CARD8, CASP9, CCDC138, CCDC24, CCDC74B, CCDC78, CCNJ, CDCA3, CDK8, CENPE, CENPT, CENPV, CEP170, CEP170B, CFAP119, CFAP410, CFAP45, CHRD, CHTF18, CIZ1, CKMT1B, CLK4, CLSPN, CMTM7, CNBP, CNOT2, COBL, COL18A1, COL26A1, COMMD6, COPS7B, CPLANE1, CRACR2A, CRYZL1, CYB5R5, CYP2R1, DACH2, DCAF11, DDIT3, DDX11, DDX55, DDX60L, DESI2, DFFB, DHX35, DMKN, DMXL2, DNAJB5, DPH5, DRC4, DTWD1, DYRK1B, ECHDC2, EDA2R, EIF2AK2, EIF4G1, EML3, EMSY, ENDOV, EPB41L1, ERGIC3, EXOC7, FAM111A, FAM135A, FAM13C, FAM149A, FAM161A, FAM24B, FANK1, FASTKD3, FAXDC2, FBF1, FCGR2C, FCHSD1, FCSK, FKBP1B, FKBP7, FLACC1, FOXM1, FOXP4, FUBP1, GABBR1, GARIN5A, GAS6, GATD1, GATD3, GGT1, GMEB1, GOLGA8B, GPHRA, GRIP1, GRIPAP1, GTF2IRD1, HCFC1, HDAC4, HIPK2, HLA-C, HMBOX1, HMG20B, HSF4, ICE2, IL17RC, IL17RE, ILK, INTU, IRF5, ISOC2, ITGB7, KIAA1217, KIF18B, KLHDC4, KRT80, KRTCAP3, LARGE2, LAT, LCA5L, LRRK1, MAMDC4, MAN2C1, MAP7D1, MAPK10, MARF1, MAST4, MASTL, MBTPS1, MEIS3, MGRN1, MIB2, MKNK2, MLST8, MORF4L1, MPV17, MRPL42, MSH5, MST1R, MTHFD1L, MTMR2, MUC1, MUS81, MUTYH, MVD, MYB, MYL5, MYO7A, MYT1, NABP1, NCKIPSD, NCOR2, NDRG4, NDUFV1, NFATC4, NMB, NME6, NOL4L, NPAS2, NPEPPS, NR4A2, NR6A1, NUDT13, NUSAP1, OBSCN, OFD1, OGFOD2, OGG1, OPTN, OSGEPL1, OTUD4, PAM, PCGF3, PDIA2, PGGHG, PIKFYVE, PILRB, PKD1, PKD2, PLA2G6, PLEKHG2, PLEKHG4, PLEKHH3, PODXL, POLM, POMZP3, PPOX, PPP2R2A, PRKAG2, PROCA1, PRODH, PSAP, PSEN2, PTBP2, PUM1, PXN, QKI, RABGGTA, RAET1G, RAP1B, RAP1GAP, RARG, RAVER2, RBM33, RBM42, RECQL, RELA, REPS1, REPS2, RHBG, RHEBL1, RHOT2, RIN1, RNASEH2B, RNF111, RNF181, RNF41, RNH1, RPGRIP1, RPL22L1, RPS6KA4, RPS6KA5, RSRP1, RUNX1T1, RUSC1, S100PBP, SBNO1, SCG5, SCYL1, SDHA, SEMA4A, SERHL2, SERPINE2, SETD6, SH3PXD2B, SHOX2, SLC25A29, SLC25A37, SLC26A6, SLC29A4, SLC2A11, SLC2A8, SLC38A6, SLC43A1, SLC44A3, SLC4A3, SLC75A1, SMPD1, SP100, SPCS2, SQSTM1, SRPK1, SRRT, SRSF11, STK32C, SULT1A2, SUPT20H, SYBU, SYNE2, SYNGAP1, SYVN1, TACC2, TAF1C, TBC1D32, TBC1D7, TCAIM, TCEA1, TCF20, TCF25, TCTN1, TCTN2, TDRD3, TFE3, TFIP11, TGFA, TLE3, TLE4, TMEM191C, TMEM218, TMEM263, TMEM39B, TMEM62, TMEM63B, TMEM91, TRMU, TSNARE1, TTYH1, TUBGCP4, TUT4, UBAP2L, ULK3, UROD, VASH2, VPS35, VTCN1, WDR45, WDR90, WDR97, WDTC1, WHR1, WNK2, WSB1, YAF2, ZBTB38, ZCWPW1, ZDHHC11, ZNF138, ZNF160, ZNF177, ZNF197, ZNF23, ZNF346, ZNF418, ZNF419, ZNF462, ZNF517, ZNF692, ZNF711, ZNG1A, ZNG1E

Column: 13059_2017_1321_MOESM2_ESM.xlsx-Skipped_Exon-Table_S2A_1_List_of_transcripts_having_Skipped_exon_alternative_splicing_events_in_Ct-ERβ_cells
Caption: specific effects that are independent of interfering with the activity of the latter [16, **2**]  Alternative splicing events in Ct-ERβ cells. (XLSX 850 kb)
Genes (2122): AAMDC, AASDH, AASS, ABAT, ABCA10, ABCA4, ABCA7, ABCB8, ABCC1, ABCD4, ABHD14B, ABHD16A, ABHD3, ABHD6, ABI1, ABLIM2, ABTB1, ACAA1, ACACB, ACAD10, ACAP2, ACCS, ACD, ACIN1, ACLY, ACP1, ACSL3, ACTR3B, ACVR1B, ADAM15, ADAM22, ADAM23, ADAM32, ADAMTS19, ADARB1, ADCK1, ADCY6, ADCY7, ADGRB2, ADGRD1, ADGRE5, ADGRG1, ADGRL3, ADGRV1, ADIRF, ADNP, AFMID, AFTPH, AGAP1, AGBL2, AGBL3, AGBL5, AGPAT3, AGTPBP1, AHI1, AIG1, AIRIM, AK2, AKAP11, AKNAD1, AKR1A1, AKR1C1, AKR1E2, AKR7L, ALAS1, ALDH1A2, ALDOA, ALOX15, AMDHD2, AMMECR1L, AMOTL1, AMPD2, AMPH, AMT, AMZ1, ANAPC10, ANAPC11, ANK2, ANK3, ANKAR, ANKMY1, ANKRD11, ANKRD12, ANKRD16, ANKRD18A, ANKRD26, ANKRD28, ANKRD30B, ANKRD35, ANKRD36, ANKRD36B, ANKRD9, ANO8, ANTKMT, ANXA11, ANXA2, AOPEP, AP1G1, AP3B2, AP3M2, AP4S1, APBB2, APBB3, APC, APEH, APOL1, APOL3, APOM, APPBP2, AREL1, ARFGAP3, ARHGAP10, ARHGAP12, ARHGAP26, ARHGAP27, ARHGAP32, ARHGAP44, ARHGEF10L, ARHGEF12, ARHGEF3, ARHGEF39, ARHGEF9, ARID1A, ARIH1, ARIH2, ARL17A, ARMC6, ARMC8, ARMCX5, ARMH3, ARPC1B, ARRB2, ARSK, ARV1, ASAH2, ASB1, ASCC1, ASCC2, ASIC1, ASL, ASPH, ASTN2, ASXL1, ATAD3B, ATAT1, ATF3, ATF7IP2, ATG12, ATG16L2, ATG4B, ATG4D, ATG7, ATG9A, ATL2, ATL3, ATP10D, ATP11B, ATP13A4, ATP2A3, ATP5MG, ATP6V1B1, ATP6V1E2, ATP8A1, ATXN1, ATXN2, ATXN3, ATXN7L2, AUH, AUP1, AXDND1, AXIN1, B3GNT4, B4GALT7, BAD, BAG6, BANP, BARX2, BAZ2B, BBC3, BBOF1, BBS9, BBX, BCAR1, BCL11B, BCL2L11, BCL2L13, BCS1L, BDP1, BECN1, BICDL1, BID, BKGD, BLCAP, BLNK, BLOC1S6, BLTP1, BMAL1, BMAL2, BMF, BMP2K, BMP7, BOD1L1, BORA, BPTF, BRAF, BRCA1, BRSK2, BRWD1, BTBD3, BTD, BTN2A1, BTRC, C10orf143, C11orf65, C16orf46, C1D, C1QTNF6, C1orf159, C1orf21, C1orf52, C2CD5, C2orf42, C4orf36, C5, C5orf34, C8orf58, CA5B, CAB39L, CACNA1D, CACNB2, CACNB3, CADM1, CALCR, CAMK2D, CAMK2G, CAMLG, CANT1, CANX, CAP2, CAPN10, CAPN7, CAPN8, CAPRIN2, CAPS2, CARD8, CARF, CARS2, CASK, CASP3, CASP8, CATSPER1, CATSPERB, CATSPERG, CBFA2T3, CBLB, CBR4, CBY1, CCDC12, CCDC122, CCDC134, CCDC136, CCDC138, CCDC14, CCDC148, CCDC150, CCDC157, CCDC171, CCDC180, CCDC183, CCDC191, CCDC30, CCDC32, CCDC57, CCDC66, CCDC7, CCDC77, CCDC81, CCDC82, CCDC88C, CCDC91, CCDC92, CCHCR1, CCNC, CCND3, CCNH, CCNJL, CCNL1, CCNL2, CCNY, CCP110, CCSER1, CCSER2, CD151, CD44, CD46, CD99L2, CDC14B, CDC16, CDC25C, CDC42BPB, CDK10, CDK11A, CDK12, CDK16, CDK20, CDK5RAP2, CDK7, CDKL3, CDKN1A, CELF1, CELF6, CENATAC, CENPE, CENPK, CENPT, CENPV, CEP128, CEP135, CEP170, CEP192, CEP250, CEP290, CEP43, CEP44, CEP57L1, CEP63, CEP83, CEP97, CERKL, CERT1, CES4A, CETN3, CFAP119, CFAP20DC, CFAP410, CFAP44, CFAP57, CFAP69, CFAP92, CGREF1, CHCHD4, CHD1L, CHD3, CHD6, CHDH, CHFR, CHID1, CHKB, CHN1, CHTF18, CIP2A, CISH, CKB, CLASP2, CLASRP, CLEC16A, CLEC2D, CLHC1, CLIP1, CLK1, CLK2, CLN3, CMC1, CMPK2, CNBD2, CNEP1R1, CNIH3, CNKSR1, CNNM2, CNOT1, CNOT4, CNOT8, COA1, COA8, COG6, COL24A1, COL27A1, COL28A1, COMMD4, COPS7B, COPZ2, CORO7-PAM16, CPAMD8, CPEB3, CPLANE1, CPNE1, CRACD, CRACDL, CRADD, CRCP, CRELD1, CREM, CRLS1, CRPPA, CRTC2, CS, CSAD, CSNK2A1, CSPP1, CSRNP2, CSTPP1, CTBP2, CTNNBIP1, CTNND1, CTNND2, CTSB, CUL3, CWF19L1, CXXC5, CYB561D1, CYB5R5, CYBC1, CYP20A1, CYP2C8, CYRIB, D2HGDH, DAB2, DAG1, DAGLA, DAGLB, DAP3, DBF4B, DCAF17, DCAF8, DCTD, DCTN6, DDHD2, DDIAS, DDR1, DDX43, DDX46, DDX60L, DECR1, DECR2, DEDD2, DEF8, DEK, DELE1, DENND3, DENND6B, DEPDC1, DEPDC1B, DEPDC4, DERL1, DGLUCY, DHRS4, DHRS4L2, DHRSX, DHX58, DIAPH1, DIAPH2, DICER1, DIO2, DIPK2A, DIS3, DLG1, DLGAP4, DLGAP5, DMAC2, DMC1, DMD, DMKN, DMTF1, DMTN, DMWD, DMXL1, DNAH1, DNAH11, DNAH14, DNAH5, DNAH6, DNAH7, DNAI4, DNAJB14, DNAJB4, DNAJB5, DNAJB6, DNAJC10, DNAJC19, DNAJC22, DNAJC25, DNAJC6, DNAL1, DNASE1, DNHD1, DNM1, DNM1L, DNMT1, DNMT3B, DOLPP1, DONSON, DOP1A, DPF3, DPH7, DPP8, DRAM1, DRAM2, DRC10, DRC3, DROSHA, DSC1, DSN1, DST, DSTYK, DTNBP1, DTWD1, DTX2, DTX3, DTYMK, DUSP22, DYNLL1, DYRK1A, DYRK1B, DYRK2, DYRK4, E2F6, EBP, EBPL, ECHDC2, ECT2, EDC3, EDRF1, EEF1D, EFCAB13, EFCAB6, EFHB, EFNA3, EHBP1, EHHADH, EHMT1, EI24, EIF3H, EIF4A2, EIF4E2, EIF4G1, EIF4G3, ELF4, ELF5, ELK1, ELMOD3, ELOC, ELOVL7, EME1, EML1, EMSY, ENAH, ENC1, ENDOV, ENOSF1, ENOX2, ENTPD6, ENTPD8, ENTR1, ENTREP3, EP400, EPB41, EPB41L1, EPB41L2, EPG5, EPHA10, EPM2A, EPN1, EPN3, EPS15, EPS8L1, EPS8L2, EPSTI1, ERAP1, ERBB4, ERBIN, ERC1, ERC2, ERGIC1, ERI2, ESPL1, ESRP1, ETFA, ETS2, ETV6, EVA1C, EVI5, EVL, EXD3, EXO5, EXOG, EXOSC9, EYA3, EYA4, F11R, FAAP20, FABP6, FAHD1, FAHD2A, FAM107B, FAM114A1, FAM131A, FAM13A, FAM13B, FAM151B, FAM161A, FAM178B, FAM184A, FAM193A, FAM193B, FAM219B, FAM221A, FAM227B, FAM228B, FAM234A, FAM24B, FAM47E, FAM53A, FAM86B2, FANCB, FANCD2OS, FANCE, FANCI, FANK1, FASTK, FAXC, FBH1, FBXL13, FBXL2, FBXL5, FBXL6, FBXO10, FBXO16, FBXO41, FBXO44, FBXW10B, FBXW11, FCHO1, FCSK, FDFT1, FDPS, FER, FGF13, FGFR1, FGFR1OP2, FGFR4, FHAD1, FHIP2B, FHL2, FIGNL1, FILIP1L, FIP1L1, FKBP1B, FKBP7, FLAD1, FLOT2, FLT3LG, FMNL3, FMO5, FN1, FNBP1, FNIP2, FOCAD, FOXN2, FOXP1, FOXP2, FOXRED1, FRAS1, FRMD5, FRYL, FSD1L, FSIP2, FUBP1, FXYD3, G3BP2, GAA, GAB1, GAB2, GABPB1, GABPB2, GAK, GALNS, GALNT10, GALNT14, GALNT2, GALNTL6, GAPVD1, GARNL3, GAS2L3, GATAD2A, GATD1, GCFC2, GCNT1, GCOM1, GEMIN8, GGT1, GHR, GID4, GIGYF2, GINS1, GINS3, GIPC1, GKAP1, GLB1, GLB1L, GLIPR1L2, GLMN, GLT8D1, GLT8D2, GLUD1, GNB1, GNPDA1, GOLGA3, GOLGA8A, GOLGA8B, GOLM2, GORASP1, GPATCH2, GPER1, GPHRB, GPR137, GPR137B, GPR155, GPRASP3, GPS1, GPT, GRAMD4, GRB10, GRHL1, GRHPR, GRIP1, GRK3, GRK4, GRM4, GSAP, GSE1, GSG1L, GTF3C5, GTPBP10, GTPBP8, GUCD1, GUK1, GULP1, GUSB, GXYLT2, GYG2, HACD1, HACL1, HAGH, HAUS1, HDAC10, HDAC11, HDAC2, HDAC7, HDAC9, HDLBP, HDX, HERC3, HERPUD2, HHAT, HIKESHI, HIVEP3, HLCS, HMBOX1, HMCN1, HMGA1, HMGB1, HMGN1, HMGN5, HNRNPA1, HNRNPA1L2, HNRNPAB, HNRNPH1, HOOK3, HOPX, HP1BP3, HPS1, HR, HRAS, HROB, HSCB, HSD17B6, HSF1, HSF2BP, HYCC1, HYCC2, HYKK, HYLS1, HYOU1, IAH1, ICA1L, IDE, IDH3A, IDH3G, IDNK, IFI44, IFI44L, IFNGR2, IFT122, IFT20, IGBP1, IGF2BP2, IL17RC, IL1R1, IL1RAP, IL4R, IMMP1L, IMPDH1, INCENP, INF2, INPP4B, INPP5F, INPP5K, INSYN2A, INTS11, INTS12, INTS14, INTS4, INTS7, INVS, IP6K1, IP6K2, IQCB1, IQCE, IQCH, IQCK, IQSEC1, IQUB, IRAK4, IRF7, IRX5, ISOC2, ISYNA1, ITGA1, ITGB1BP1, ITM2C, ITPRID2, JADE1, JADE2, JMJD1C, JMJD7, JMJD7-PLA2G4B, KANK1, KANSL2, KANSL3, KAT2A, KAT5, KATNAL2, KATNIP, KAZALD1, KCNG1, KCNH3, KCNMA1, KCTD13, KCTD17, KCTD21, KCTD9, KDM4B, KDM4C, KDM6A, KHK, KIAA0319, KIAA0825, KIAA1191, KIAA1328, KIF12, KIF13A, KIF13B, KIF21A, KIF23, KIF27, KIF2C, KIF3A, KIFC3, KLC1, KLHL13, KLHL17, KLHL24, KLHL3, KLHL42, KLHL5, KLHL8, KMT2A, KMT2C, KMT2E, KMT5A, KNSTRN, KPNA5, KPNA7, KRABD3, KRABD4, KRABD5, KRT86, KSR1, KTN1, KYAT1, L2HGDH, LACC1, LAMA5, LAMB1, LARGE1, LARP1B, LARP4, LARP7, LCA5L, LCLAT1, LCN12, LETMD1, LGMN, LHX6, LIMK2, LIN54, LIN7B, LLGL2, LMF1, LMNA, LMO7, LOXL1, LOXL3, LPAR2, LPCAT1, LPIN1, LPP, LRCH3, LRIF1, LRIG2, LRP4, LRP8, LRRC17, LRRC23, LRRC27, LRRC37A3, LRRC39, LRRC42, LRRC69, LRRC75B, LRRFIP1, LRSAM1, LSM14B, LSR, LTBP4, LYPD6B, LYRM1, MACC1, MACROH2A1, MAGI1, MAK, MALRD1, MAMDC4, MAMLD1, MAN1A2, MANBA, MANBAL, MANEAL, MAP2K3, MAP2K4, MAP3K10, MAP3K5, MAP3K6, MAP3K8, MAP4K1, MAP4K2, MAP4K4, MAPK10, MAPK15, MAPK8, MAPK9, MAPKAP1, MAPKAPK5, MAPT, MARCHF2, MARCHF7, MARCHF8, MARF1, MARK2, MARK3, MAST4, MATCAP1, MATCAP2, MAZ, MBD1, MBD5, MBIP, MBNL1, MBNL2, MBNL3, MBTD1, MBTPS1, MCEE, MCM9, MCMBP, MCOLN3, MCTP1, MDH1B, MDM2, MDM4, MDN1, MEAK7, MECP2, MECR, MED12L, MEF2A, MEGF6, MEIS1, MEIS2, MEMO1, METTL22, METTL26, METTL2B, METTL4, METTL6, METTL8, MFAP3L, MFF, MFSD8, MGA, MGAT1, MGAT5, MGRN1, MGST1, MIA2, MINDY2, MINDY3, MIOS, MIPOL1, MISO1, MKS1, MLH3, MLKL, MLLT1, MLLT10, MMEL1, MMS22L, MOB1B, MOCS1, MOK, MORN1, MOSPD1, MPDU1, MPDZ, MPG, MPND, MPPE1, MPST, MRM2, MRNIP, MROH8, MRPL33, MRPL48, MRPL55, MRPS28, MRRF, MSRB3, MTA1, MTERF4, MTIF3, MTMR10, MTMR2, MTO1, MTRES1, MTREX, MTRF1, MTRF1L, MTRR, MUTYH, MVD, MX1, MXD3, MXD4, MXI1, MYBL1, MYEOV, MYL6, MYO15A, MYO18A, MYO5A, MYO6, MYT1, N4BP2, N4BP2L2, NAALADL2, NAB1, NABP1, NABP2, NACA, NAF1, NAGPA, NAPB, NARF, NAT1, NAXD, NBEAL2, NBPF3, NCALD, NCAPG2, NCK2, NCOR1, NCOR2, NCSTN, NDFIP1, NDRG4, NDST1, NDUFAF1, NDUFAF5, NDUFAF6, NDUFAF7, NDUFB2, NDUFB5, NDUFC1, NDUFS4, NDUFS8, NDUFV1, NEDD1, NEDD4L, NEK10, NEK11, NEK3, NEK5, NEK6, NEMP1, NETO2, NEURL4, NEXN, NF2, NFASC, NFAT5, NFATC3, NFIB, NFKBIE, NFRKB, NGLY1, NIN, NIPA1, NIPA2, NISCH, NIT2, NKD2, NKTR, NLN, NME4, NME6, NMNAT3, NMU, NOD1, NOL10, NOL3, NPAS3, NPIPA1, NPNT, NPTN, NQO2, NR1H3, NR4A1, NR4A2, NRCAM, NRDC, NRK, NRL, NRM, NRSN2, NSDHL, NSRP1, NSUN7, NT5C2, NT5C3A, NTAQ1, NTMT1, NUBP2, NUCB2, NUDT7, NUP214, NUP50, NUP62, NUTF2, NXPE3, OASL, OAT, OAZ3, OCIAD1, OFD1, OGFOD2, OLFML3, OPA1, OPRL1, ORAI3, ORMDL1, OS9, OSBP2, OSBPL6, OSBPL8, OSER1, OTUD6B, OTULIN, OXNAD1, OXR1, P2RX2, P4HA2, PABIR2, PACRGL, PACSIN3, PAFAH1B2, PALLD, PALM2AKAP2, PAM, PANX2, PAQR3, PARD3, PARP11, PARP12, PARP6, PARPBP, PATE2, PATJ, PATZ1, PAX5, PBRM1, PBX1, PCBP4, PCGF3, PCK2, PCLO, PCNX1, PCSK4, PCSK7, PCYT2, PDCD10, PDCD6, PDE4C, PDE4DIP, PDE9A, PDK1, PDP1, PDPK1, PDPR, PDXDC1, PDZD4, PDZK1, PDZRN3, PEDS1, PELI3, PEPD, PEX10, PEX11A, PEX2, PFDN4, PGAP1, PGAP2, PGM3, PGPEP1, PGR, PGS1, PHEX, PHF11, PHF20, PHF21A, PHF21B, PHF3, PHKA2, PHKB, PHTF2, PHYKPL, PI4KB, PIBF1, PID1, PIEZO1, PIGA, PIGC, PIGL, PIGN, PIGO, PIGQ, PIK3C2B, PIK3C2G, PIKFYVE, PINX1, PIP5K1B, PIP5K1C, PIP5KL1, PKD1, PKIG, PKM, PLA2G12A, PLA2R1, PLCB4, PLCD3, PLCH1, PLD3, PLEC, PLEKHA1, PLEKHA5, PLEKHA6, PLEKHA7, PLEKHB2, PLEKHG2, PLEKHN1, PLK4, PLPP1, PLS1, PLSCR3, PLSCR4, PLXNB2, PMF1, PML, PMM2, PNPLA2, PNPLA8, POC1B, POC5, POFUT2, POGLUT1, POLDIP3, POLM, POLR2G, POLR2J2, POLR3GL, POLR3H, POM121, POMT1, PORCN, POTEE, POU2F1, PPARG, PPCDC, PPFIA1, PPFIA4, PPFIBP1, PPIA, PPIL2, PPIL3, PPIP5K1, PPIP5K2, PPL, PPM1A, PPM1K, PPP1R12A, PPP1R12B, PPP1R12C, PPP1R18, PPP1R1A, PPP1R1C, PPP1R35, PPP1R36, PPP1R3E, PPP2R5C, PPP3CB, PPP4R1, PPP6R2, PPP6R3, PPT2, PRC1, PRDM15, PRDM6, PRELID3A, PRIM2, PRIMPOL, PRKAR1A, PRKCD, PRKCE, PRKRIP1, PRKX, PRLR, PRMT2, PRMT7, PROCA1, PROM2, PROS1, PROSER1, PRP4K, PRPF39, PRPF40A, PRPSAP2, PRR14, PRR4, PRR5-ARHGAP8, PRR7, PRSS35, PRSS36, PRTG, PRXL2C, PSD, PSD4, PSEN1, PSG4, PSMC2, PSME3, PSME3IP1, PSPH, PTBP1, PTBP2, PTBP3, PTCD2, PTER, PTGER3, PTGES3L-AARSD1, PTK2, PTK2B, PTK6, PTPN18, PTPRA, PTPRS, PUF60, PUM2, PUS1, PUS10, PUS7, PUSL1, PWWP2A, PXN, PXYLP1, PYM1, QRICH1, QTMAN, QTRT2, R3HCC1L, R3HDM1, RAB11FIP1, RAB11FIP3, RAB28, RAB29, RAB30, RAB4A, RAB5B, RAB8B, RABGAP1, RABGGTB, RABL2A, RAC1, RACGAP1, RAD51, RAD51AP1, RAD51D, RAD52, RAD54B, RAD9B, RAI2, RALGAPA1, RALGAPA2, RALGPS1, RALY, RAN, RANBP17, RANBP3, RAP1A, RAP1GAP, RAP2C, RAPGEF2, RARA, RARG, RASGRP3, RASSF7, RBBP7, RBBP9, RBFOX2, RBIS, RBM10, RBM11, RBM18, RBM23, RBM38, RBM47, RBM6, RBMS2, RBPJ, RBPMS, RBSN, RCC1, RCCD1, RCE1, RCOR3, RELB, RELCH, RELL2, RENBP, REPIN1, REPS1, RERE, RET, REV3L, REX1BD, REXO5, RFX2, RFX3, RGL1, RGL2, RGL3, RGS14, RGS19, RGS22, RHBG, RHEB, RHOBTB1, RHOT1, RIBC1, RIC8B, RIF1, RIMS2, RIPK2, RIPOR1, RIPOR3, RMDN2, RMP64, RNASET2, RNF13, RNF144B, RNF146, RNF170, RNF19A, RNF214, RNF24, RNF34, RNF38, RNFT1, RNH1, RNPS1, RO60, RPAIN, RPGRIP1L, RPP14, RPP38, RPS2, RPS24, RPS6KA3, RPS6KC1, RPS6KL1, RRBP1, RREB1, RSL24D1, RSRP1, RTKN2, RTN2, RTN3, RUBCN, RUFY3, RUNX1, RUNX1T1, RUNX2, RWDD3, RXRB, S100A13, SAC3D1, SAMD10, SAMD4B, SANBR, SAT2, SBF1, SBF2, SCAF8, SCAI, SCAP, SCFD1, SCHIP1, SCLT1, SCMH1, SCML1, SCOC, SCUBE2, SDC1, SDR39U1, SEC13, SEC16A, SEC22A, SEC24D, SEC31A, SEC31B, SEMA3C, SEMA4F, SEMA6C, SEMA6D, SENP5, SENP6, SEPTIN10, SEPTIN11, SEPTIN2, SEPTIN7, SERGEF, SERHL2, SERPINB1, SETD5, SETD9, SETDB2, SEZ6L2, SF1, SF3A3, SFI1, SFMBT1, SFXN5, SGO1, SGSM1, SH2D3A, SH2D4A, SH3BP1, SH3TC1, SH3YL1, SHISA5, SHISA9, SHOC1, SHPRH, SHROOM1, SIDT1, SIK3, SIMC1, SIN3A, SIN3B, SINHCAF, SIPA1L1, SIRAL2, SIRT2, SIRT5, SIRT6, SKA3, SLAIN1, SLC15A2, SLC15A4, SLC16A10, SLC16A7, SLC22A15, SLC22A17, SLC22A23, SLC24A1, SLC25A14, SLC25A16, SLC25A17, SLC25A19, SLC25A23, SLC25A26, SLC25A29, SLC25A45, SLC29A1, SLC29A2, SLC2A11, SLC2A6, SLC2A8, SLC35A3, SLC35B1, SLC35B3, SLC35D2, SLC35D4, SLC35E2B, SLC36A4, SLC37A1, SLC37A2, SLC37A4, SLC38A12, SLC38A6, SLC39A1, SLC39A13, SLC41A2, SLC44A3, SLC4A10, SLC4A7, SLC5A6, SLC66A2, SLC68A1, SLC7A6, SLC8B1, SLC9A5, SLCO4A1, SLMAP, SLTM, SMAD5, SMARCA4, SMARCC2, SMC1B, SMC4, SMG7, SMIM11, SMIM29, SMPD4, SMPDL3A, SMTN, SMUG1, SMURF1, SNAP47, SNAPC5, SNRNP70, SNRPA1, SNTB2, SNX13, SNX14, SNX24, SNX5, SNX7, SOBP, SORBS3, SOS1, SOS2, SP110, SPAG1, SPATA1, SPATA18, SPATA20, SPATA6L, SPATA7, SPATS2, SPATS2L, SPG21, SPIN1, SPMAP2, SPNS1, SPOP, SQSTM1, SREBF2, SRGAP3, SRP19, SRPK1, SRPK2, SRRT, ST3GAL3, ST3GAL5, ST6GALNAC6, ST7L, STAG1, STARD3NL, STARD8, STAT6, STBD1, STK24, STK36, STKLD1, STOML1, STON1, STON1-GTF2A1L, STOX2, STPG1, STPG2, STRBP, STRN3, STX16, STXBP5, SUCLA2, SUCO, SUGP2, SUGT1, SUMF1, SUMF2, SUN2, SUOX, SUSD1, SUZ12, SVIL, SYBU, SYDE2, SYNE1, SYNE2, SYNE4, SYNGAP1, SYNGR3, SYNJ1, SYNJ2BP, SYT12, SYT7, SYTL2, SYTL3, TAFA2, TAFAZZIN, TAMM41, TAPBPL, TAPT1, TARS3, TASOR2, TASP1, TATDN1, TBC1D10A, TBC1D12, TBC1D13, TBC1D19, TBC1D22A, TBC1D30, TBC1D32, TBC1D5, TBC1D8, TBCD, TBCEL, TBL1XR1, TBL2, TCAF1, TCERG1, TCF12, TCF20, TCF7L2, TCP1, TCTN1, TDP1, TDRD12, TEAD1, TEAD2, TEDC2, TENM3, TEP1, TESK2, TEX30, TFDP1, TGFBR2, THAP1, THAP6, THAP9, THEM4, THRAP3, THRB, THTPA, THUMPD2, THYN1, TIA1, TIMMDC1, TINF2, TIRAP, TKFC, TLE1, TLE3, TLK2, TLR5, TM2D1, TM2D3, TM7SF3, TM9SF4, TMBIM6, TMCC1, TMCO4, TMCO6, TMEM116, TMEM129, TMEM131, TMEM131L, TMEM143, TMEM144, TMEM14B, TMEM14C, TMEM161B, TMEM164, TMEM168, TMEM175, TMEM218, TMEM229B, TMEM234, TMEM25, TMEM254, TMEM39B, TMEM40, TMEM44, TMEM45B, TMEM50B, TMEM53, TMEM62, TMEM63A, TMEM65, TMEM67, TMEM91, TMEM94, TMPO, TMSB15B, TMTC4, TMX2, TNFRSF10C, TNFSF13B, TNNT2, TNRC18, TNRC6C, TNS1, TOGARAM1, TOM1L1, TOM1L2, TOP3B, TOP6BL, TOR2A, TP53I11, TP53INP1, TPCN1, TPCN2, TPD52L1, TPK1, TPRA1, TPTE2, TRA2A, TRAF3, TRAM1, TRAPPC12, TRAPPC13, TRAPPC6A, TRAPPC9, TRIM14, TRIM16, TRIM26, TRIM3, TRIP11, TRIQK, TRMO, TRMT11, TRMT13, TRMT2B, TRMT61B, TRMU, TRNAU1AP, TRPC1, TRPC6, TRPM4, TRPS1, TRPT1, TSC2, TSC22D2, TSEN15, TSEN2, TSFM, TSG101, TSGA10, TSLIG1, TSNARE1, TSNAXIP1, TSPAN14, TSPAN5, TSSC4, TTC38, TTC6, TTC7A, TTI1, TTLL11, TTLL3, TTLL7, TTPAL, TTYH1, TUBE1, TUBGCP4, TUSC3, TVP23C-CDRT4, TXNRD2, TYSND1, TZMP1, U2AF1L4, UBAP1, UBAP2L, UBE2C, UBE2D3, UBE2E3, UBE2I, UBE2J2, UBE2K, UBE2Q2, UBE2V1, UBE3A, UBL7, UBP1, UBQLN1, UBXN11, UBXN6, UGGT2, UGP2, UIMC1, ULK3, ULK4, UNC119, UNG, UNKL, URGCP, USB1, USF2, USP10, USP13, USP15, USP21, USP25, USP28, USP3, USP33, USP37, USP54, UTP18, UTRN, VAPA, VAPB, VAV2, VCPKMT, VDR, VEZT, VKORC1, VKORC1L1, VLDLR, VPS13B, VPS13D, VPS29, VPS39, VPS52, VSIG10, VTCN1, VWDE, WAC, WARS1, WASF1, WASHC2A, WASHC2C, WASHC5, WBP1, WDFY3, WDPCP, WDR27, WDR33, WDR37, WDR44, WDR53, WDR82, WDR89, WDSUB1, WHR1, WIZ, WNK1, WWP1, WWP2, XIAP, XKR9, XPO1, XPO6, XRRA1, YAF2, YAP1, YBEY, YDJC, YIPF1, YPEL5, ZBTB1, ZBTB10, ZBTB21, ZBTB24, ZBTB25, ZBTB35, ZBTB38, ZBTB7B, ZCCHC10, ZCCHC7, ZCWPW1, ZDHHC16, ZDHHC24, ZFAND4, ZFAND6, ZFP2, ZFP69B, ZFYVE26, ZHX3, ZKSCAN8, ZMAT4, ZMAT5, ZMIZ2, ZMYM2, ZMYM4, ZNF10, ZNF107, ZNF112, ZNF133, ZNF138, ZNF140, ZNF142, ZNF146, ZNF18, ZNF185, ZNF189, ZNF195, ZNF202, ZNF207, ZNF226, ZNF227, ZNF23, ZNF232, ZNF239, ZNF250, ZNF257, ZNF26, ZNF263, ZNF266, ZNF280D, ZNF345, ZNF384, ZNF418, ZNF43, ZNF433, ZNF438, ZNF442, ZNF461, ZNF497, ZNF507, ZNF512, ZNF516, ZNF518A, ZNF528, ZNF541, ZNF551, ZNF561, ZNF565, ZNF568, ZNF573, ZNF585A, ZNF587, ZNF618, ZNF620, ZNF628, ZNF630, ZNF639, ZNF652, ZNF664, ZNF678, ZNF680, ZNF681, ZNF682, ZNF687, ZNF691, ZNF706, ZNF707, ZNF721, ZNF724, ZNF749, ZNF76, ZNF761, ZNF772, ZNF786, ZNF789, ZNF81, ZNF813, ZNF821, ZNF83, ZNF860, ZNF91, ZNF92, ZNG1A, ZNG1B, ZNG1E, ZNHIT1, ZSCAN31, ZSCAN32, ZSWIM3, ZSWIM7, ZWILCH, ZYG11A
